Paper: PMC8634129
Gene lists read by software from the paper's tables and supplementary files (Rummagene). Names were converted to human gene symbols, whatever the organism studied; row order is not kept.

Column: EMBJ-40-e108788-s003.xlsx-Dataset_EV2-Gene_names; EMBJ-40-e108788-s003.xlsx-Perseus-T_Gene_names
Caption: P < 0.01 in black, red if confirmed by Western blotting (B), see Dataset **EV2**  Dataset EV2  Click here for additional data file
Genes (1007): YWHAE PDHB RPAP3 NEMF MRPL12 PFN2 SAMHD1 CCT8 GRWD1 RACK1 MRPS23 MRPL4 BYSL EEF1G HSPA4 HADHB EIF3E PHF6 PBRM1 GPATCH4 AMOT NUBP2 GTPBP1 COPA MEPCE UPF1 EXOSC6 NOLC1 HEXIM1 GPATCH1 LSM4 HNRNPD GOLIM4 RPS21 ZFR MRPS17 HNRNPK FLII SEC16A ADD1 BMS1 DNAJB11 FAM120A GTF3C3 SLAIN2 PRPSAP2 SUN2 TAB2 DDX19B RPS3 STIP1 PHAX PAICS PSMD2 FHL1 RPL14 AGL ARCN1 TCOF1 GRSF1 DDX41 TSSC4 SSRP1 RPL13A TET2 RPL17 ALMS1 FOXK1 ZC3H15 KPNA6 DCTN1 RPL23 HSPA8 CPSF6 SS18 SUPT16H ABLIM1 OBI1 LRRC40 TUBA1A ACLY PHKA1 MOB2 EEF1B2 SFSWAP PFAS PSMD14 RPL12 CAPZA1 EXOSC2 UCK2 NSUN2 SETD1A SREK1IP1 RCL1 SNRPC STUB1 DOCK7 SSBP1 TNRC6B RSL1D1 KPNA5 FTSJ3 ARID2 PRPF4 TMEM209 IRS4 SLX9 RPL5 HNRNPUL2 NOP2 GADD45GIP1 CAMSAP2 RCC2 TUBB KIF2A HNRNPH1 HSPB1 XRCC5 RPL8 RPN1 NDC1 MAGED2 ALDOA ARHGAP21 TAGLN2 PRPS1 RPS11 HDAC2 PSMC4 PM20D2 CKAP5 SERPINH1 MRPS34 RPL30 CNOT12 DDX46 SPTAN1 DHX16 CACYBP NKAP SEH1L CACTIN STK38 TUFM RPS6 PSMB6 ENY2 PKM NUP58 RPLP2 KHDRBS1 KPNB1 C1orf35 POLDIP3 CSRP2 NOP56 SNU13 EIF2S2 DSP MAP3K7 HSPA9 EIF4B MBD3 LARS1 ALG13 TBC1D10B CTPS1 H1-10 DDX10 CGGBP1 GATAD2A PGAM5 RPL28 H4C1 G6PD EIF1 TAF12 HNRNPL YBX3 NSRP1 COIL POM121C TRIP4 MYBBP1A TBC1D4 GSTP1 SUB1 CCT2 HNRNPA2B1 DCTN4 CSK TAF4 EEF1D TXN MTREX LDHB MAT2A UBE2I RPL37A DARS1 BTF3 HNRNPA3 ATP5PO NUP133 DDX5 RSRC2 TAB1 COX5A EXOSC9 DDX1 HNRNPA0 RPS20 LSM14A PLS3 AMD1 MRPL3 RPL36 KGD4 GLYR1 LMNB1 RPS15A CDC37 RBM28 CPSF7 LTV1 PRKDC SART3 TP53BP1 SNRPF ANP32A CCDC97 MCM7 PRDX2 ATXN2L NUP93 EXOSC10 ACTG1 GMPS ARHGEF2 PHB1 PPM1G ERH SRRM2 SMARCC1 CHCHD3 RPS27A PLEC GNB1L RPL3 PHF10 NASP PCBP1 ZYX EBNA1BP2 NUP62 RBM10 ASCC2 ZC3HAV1 CHD4 IGF2BP3 HPRT1 HNRNPU RPS16 NOP58 RBBP7 SPIN1 DNPEP CCT6A DLAT JAK1 PUF60 NCBP2 LARP4 PSMC2 DDX28 DDX19A RPL10 GSTM2 SYNCRIP WIZ RTCB SRPK1 MTDH CARM1 PTS EXOSC1 YBX1 PRPS2 PPM1A AFG2B ANP32E PSMB1 RRS1 SF3A1 NUP42 CCT7 EFTUD2 PSMD1 RPS19 PARP1 MYL6 GTPBP4 SRSF11 TIPRL HNRNPC KPNA4 PLOD1 MOB1A SRSF4 SUGT1 CCDC124 LMO7 DDX20 IRAK1 PDHA1 KDM1A OTUD4 LARP4B POLR3C SF3B5 GNL3L SRP9 RPL4 RBBP6 HDX EEF2 RPL23A RAE1 MCM5 CNBP TFIP11 CCAR2 KCTD2 NELFA RANBP3 MRPL13 ADO PNPO CPNE1 KIF18B NUMA1 KPNA1 ZNF326 ACIN1 CAD PSMD11 HDAC6 ATP5F1A NOB1 LSM8 WDR26 ACTL6A RBM15 SMNDC1 EIF4A3 CHERP ZC3H18 LEO1 EIF3G SDE2 CCDC88A GCLM TPR MYCBP GLO1 DYNC1LI1 RCN1 GNL2 WARS1 RPS12 EMD FARSA DRG1 FIP1L1 STRN NUDT11 ZNRD2 KHSRP RAD51 SMC4 NXF1 PPP2R1A CBS MTHFD1L BPTF PHKB PPP1CA NCBP3 SMC1A MRPL14 WDR77 SPTBN1 TMPO CALU LIMA1 RPL31 HNRNPF H1-2 MYH9 CIAPIN1 PPIA FUBP3 BRIX1 MRPL15 GLUL FLNA NCAPH EEF1E1 RPL11 SNRNP27 PHKG2 PRPF6 PTBP1 RP9 NOP14 GTF2B CDCA2 RPL15 RANBP2 SMPD4 IMPDH2 ZDBF2 EIF3B CCT5 RPS17 SLC4A1AP ENO1 DHX9 HSPD1 MORF4L2 KARS1 DDX39B SRSF9 SF3B4 ABCE1 RRP1B PRPF19 CDK9 PYM1 FBXO21 KLHL7 MAP7D1 EXOSC7 RBM22 MRPS22 PRDX1 STEEP1 NUP205 PRRC2B RIOK1 PSMD4 CCAR1 RPS28 DHX36 PSMD7 RFC2 RUVBL2 SDF2L1 ZCCHC17 YPEL5 U2SURP SMC2 TCP1 LARP1 PQBP1 SF3B2 MTHFD1 SFPQ ADSS2 LYAR EIF4G1 AFG3L2 SLC25A5 RIF1 RANBP9 DHX35 MRPS26 CALD1 CCDC88C DDX52 NPM3 DNAJA1 BAG2 STRAP KPNA2 CCDC12 PHKA2 NTPCR RPL7 SMARCD1 USP1 MRPL37 RPS13 BOLA2 PPA1 RBM39 STOML2 MRPS28 AIMP2 NUP107 EIF3H SRSF7 TRAFD1 POLR1G ATP1A1 RPL32 SUMO1 PFDN2 TRIP6 MRPL47 SNW1 U2AF2 EIF5B KPNA3 MRPS31 CTTN RPL26L1 CIAO2B NUP54 EIF2B3 VIM PSMC3 VCP NUDC DHX8 TRIM21 NUP160 NUP37 SEC13 HNRNPUL1 TRIM28 C1QBP DIDO1 ATP5F1B CIRBP ARGLU1 SKIC8 ARID1A ATP5PD SF3B6 SARNP GTF2I LRRC59 RBM8A MRPL11 HNRNPH2 HMGB1 PHGDH TUBB4B EIF3L CCDC86 PSMA5 HSPA5 SRSF5 SF3A2 SMC3 GSPT1 SMARCA5 EXOSC4 SENP1 RSRC1 GOLGA3 PRMT1 MTA3 ANKRD17 THRAP3 RPS24 NUP35 SMARCC2 RPS23 DDX18 RRP12 RBMX PSMA7 CNOT1 RANBP1 KCTD17 POLR2E IARS1 POLDIP2 RPS9 UBAP2L RPL38 PABPC4 CLNS1A EIF3A LSM11 RPL13 PSMA3 DDX56 WRNIP1 PDHX EIF3D ODR4 HNRNPAB CMAS CAPZA2 MRPL45 ALYREF RPL35A UBE2L3 TOP1 MTA1 SF3A3 DUT MFAP1 EWSR1 LIMD1 FARSB OGT PCMT1 CLASP2 PRDX6 TNPO1 LMNA PSMD6 GTSE1 RPS27 CNN3 NTMT1 TUBB6 PRKAR1B RPL26 RCC1 ENAH STK38L MAP4 ZRANB2 RFC1 PRMT5 PSMA6 CLTA DHX30 RTRAF HNRNPH3 RBM5 SMN1 P3H1 CBR1 GTF2F1 RPS14 CDK5 IVNS1ABP PRPSAP1 RPS2 GATAD2B CKAP4 PSME3 RNGTT RNF113A KIF11 SNRPD2 FBL DYNLRB1 LTBP1 PPIL4 LUC7L3 HNRNPR MRPS9 EPRS1 HOXA5 RUVBL1 DCAF7 ROCK1 MAP7 RBM14 DDX24 LSM12 CBX5 CD2BP2 FRYL MRPL39 ABCF1 RRM1 PSMD3 RPL27 PRPF3 UBA1 RPS3A PRKAR1A YTHDC2 THOC2 DDX23 PAXBP1 RPS18 RPSA FKBP15 PRKACB DPY30 CDC73 HNRNPDL RPL22 RCN2 SF3B3 RPS15 MATR3 SMARCD2 XRN2 MGA RNMT NXT2 ZCCHC8 CWC25 NT5DC2 TDP1 ACTR1A NUDT21 PABPN1 DCTPP1 EIF2S1 CCT3 SREK1 CAPRIN1 SF1 GOLGA2 ACAP2 DCTN3 COPRS ZNF512 EIF4E BOD1L1 GNL3 TP53 PSMA4 RBM6 RPS8 IGF2BP2 DKC1 PSMC6 TERF2 RPL6 TES PPP1CB LMNB2 NUP98 RBM25 NONO GART SLAIN1 NUCKS1 TMOD3 NUFIP2 POM121 FXR1 MRPL22 PSMC1 SF3B1 HDLBP RPL35 PSPC1 EXOSC3 RPL34 HNRNPM PPP1CC C8orf33 CDC5L DIMT1 SRSF6 OGDH RB1CC1 IBA57 HSD17B10 IK PSMD12 IGF2BP1 YWHAZ SMARCB1 ANP32B LUC7L SNRPE ASH2L RPL29 LRPPRC TPM4 MAP7D3 RPL24 RABL6 USP10 UTP14A MRE11 EPM2A PRRC2A EXOSC8 BRD9 RPS5 BCAS2 PRPF8 BAZ1B NOP16 KRI1 RPL22L1 BUB3 MAP1B ESF1 DPF2 MRPS7 EIF3I DDX17 RPS10 WBP11 CBX3 LSM3 EXOSC5 MRPS35 DCTN2 CNOT3 PRKAR2A LGALS1 PUM1 E2F7 TFAM YWHAQ NAT10 CAPZB SART1 PRPF38A TRAP1 NUP50 ILF2 RBBP4 PNN RPS7 CDK1 FASN HSP90AA1 PHF5A SERBP1 THOC3 IPO8 PCF11 PSMC5 YTHDF2 AIMP1 TSR1 EIF3F QKI IMMT EIF3K DDX47 TRMT112 CHTOP NUCLEOLIN H1-3 DYNC1H1 VARS1 SNRPA1 POLR1E SRSF2 PRKACA CWF19L2 AAAS HAX1 RPL18A DDX21 PRPF31 U2AF1 G3BP1 GIGYF2 FAU NUP155 KTN1 PRDX3 FXR2 RPL27A SLC25A3 ATP2A2 CSDE1 COLGALT1 LARP7 AK2 GLE1 CCNT1 PLRG1 RGPD8 EIF6 ATP5IF1 MCM3 ZC3H4 CAMSAP3 NUP85 POLR3K HCFC1 XRCC6 SNRPD1 KCTD5 HDAC1 HOMER2 NPM1 RPLP1 ANKFY1 USP15 TMEM214 DSTN NIFK ADAR NCBP1 CFL1 AP3D1 RSBN1L PCBP2 SPINDOC RPS4X RPL10A RIOK2 NUP153 GPATCH11 MAZ SRSF3 GANAB SRP14 CCT4 SNRNP200 DYNC1I2 CPSF2 HSPH1 AKAP11 DHX15 UBR5 KIFC1 PPP1R3D ZC3HAV1L PSMA1 RNASEH2A MYH10 PRRC2C TAB3 RANBP10 RARS1 TACC3 RPL9 NELFE HSPA4L RPL18 PAF1 ACP1 ALDH18A1 BRCA2 SRSF1 ACTR1B GTF3C5 HP1BP3 TRA2A ILF3 PPM1B PSMD13 CEP170 RAN SLU7 RRBP1 LUC7L2 G3BP2 DPYSL2 RBM26 RPS25 RPL21 DDX50 CLTC DNAJA2 EIF2B2 TUBA1C DHX37 GTF3C1 LSM2 LRRFIP1 SNRPD3 ATAD3A PCNA CRKL HNRNPA1 EDC4 STAU1 BCLAF1 RPL7A TPM3 HSP90AB1 PRP4K NUP43 SMARCA4 RBM17 RPS29 MRPS5 TPP2 SRRT SNRNP40 EPB41L3 NAP1L1 DBNL HTATSF1 GAPDH MTA2 RPL19 FUS NUP188 NAP1L4 RANGAP1 SYNRG H1-4 AHNAK FMR1 IPO7 NUP214 PHB2 TCERG1 SMARCE1 NUP88 TUBB8
